Source: Rummagene, which extracts columns of genes from supplementary tables. Genes are given as human symbols even where the study used another organism, and not in the table's order.

Genes (1296): GFPT1, SEPTIN4, PPP2R2A, SLC12A6, UBR3, ZMYM4, MAFF, LASP1, STK33, LCE2A, NUDCD3, CYB561, NUDT13, PITPNA, PDS5B, HMGCL, SOWAHB, EHMT1, CCDC97, KIAA2013, RCOR2, ICE2, MBTPS2, STAG1, HECW2, ATOX1, PLK3, MT-ND4, BPNT2, PMM2, ILRUN, SRF, PIGG, BICD2, KCNJ15, MFF, CAMK4, TMED3, SMARCE1, NCDN, OST4, GTF2H2C, COG6, ASCC1, GAD1, PHETA1, TTYH2, SDF2, AKIRIN1, TTC13, MEX3A, FAM162A, OLFML3, BCL9, WDR70, IL18BP, ZNF214, PCYT1A, KAT5, KAT6A, WASF1, TRMT5, NGRN, HK2, VPS35L, ADAM28, NCK2, IPO13, GARRE1, EFCAB7, SPRED3, SCN3B, SCOC, VKORC1, TIGAR, NUMB, DYNLT4, SENP5, MT-CYB, SPATA6, R3HCC1, GMIP, PHF14, NFYC, ACTR5, ATP6V1F, CHRDL1, TNS4, ERP44, CSF2, CREB3L4, DDB1, UCHL3, GCNA, CSRP2, CD37, CENPT, MAP4K2, OCLN, TM9SF3, C2CD2L, LRRC4B, IFT81, RAD51D, BCL2, ELF4, FOLR3, RBM18, ITGB5, PRKCD, EML2, BECN1, MAPK9, HBEGF, BTBD10, TMEM38B, ZNF273, ATN1, ELP1, EIF4G3, GRIPAP1, ZBTB12, ATG4A, VPS18, TMX2, METAP1D, SP1, PCDHGA6, TRIM29, ATP6V1G1, TRPV2, DUSP26, UBE2W, NAA16, USP28, PJA2, NALF1, MCFD2, KIAA1671, ARFRP1, VCF1, GPR157, NEMP2, FAM234B, OCRL, CEBPZOS, PPIL2, ATP1A3, TRPM8, NSD1, BRK1, ZFAND2A, KRTAP2-3, APMAP, TMEM68, ADPGK, KCNC3, SYT5, NUBPL, EIF3E, WDR26, NR1H3, SETD7, ANO10, TEAD2, SEC24D, ARMC5, WDR35, AGPAT3, RGMA, FRMD8, MRS2, SPIN4, ZNF480, CCR7, METTL21A, ARHGEF17, MINPP1, S100A3, ZNF519, GSTM5, WASF2, PEPD, CPTP, P4HA2, RALGDS, FUNDC2, RAB21, ILKAP, SNCAIP, GPR162, B4GALNT2, SPATA7, EDNRA, AR, TULP3, KIF3B, CD44, MT1G, DHRS4, HYAL2, CSGALNACT2, GSTM4, FBXW5, TCP11L1, MARCKS, SUFU, TAOK2, FKBP2, CAMK2B, PLEKHG3, TOLLIP, PAXX, PTPRZ1, GDF11, RUMY2, TMEM236, RTL3, LPIN2, TCF4, RRN3, FAAP24, HDAC4, DPAGT1, XDH, ADCY10, CLPTM1, NT5C, FBXO43, AOC2, JADE3, KATNIP, SENP2, DNAJC3, ODR4, ZNF711, SMIM3, ATF6, NKIRAS1, ZBTB7A, ATP1B3, UBE2Z, SUCO, PTMS, GPR68, NFE2L3, SRPRB, DUS3L, PCDHGA9, ALOX15B, MACROH2A2, NLE1, SAT1, ATP6V1H, NOSTRIN, WDR47, IRS1, HSF2, DNAJB1, UQCC3, ARF3, CREBBP, STX4, PINK1, HEATR6, BCL2L2, H3C2, CCDC89, CDC42BPB, GAMT, C1QL1, ZNF426, SLFN13, TWIST1, BCAM, RBMS3, KRT34, RPS9, NAA10, RBFOX2, NDRG1, CMPK1, MYOZ2, TRIM8, NPTN, NID2, ZRSR2, MED12, SRBD1, SCARB1, PTPRR, KAZALD1, TMTC3, CDH11, THEM5, CEP57, YJU2, DDRGK1, G6PD, UBA5, SIRPA, G3BP2, HMCN1, PDHX, CELSR1, ABCB1, C22orf15, ATL3, C9orf50, MAN1B1, NAA30, LEMD3, CPNE3, RIBC2, DMC1, FANCF, MTPN, CNIH3, FIZ1, ERCC6L2, SMO, SENP7, UPF3B, CCDC8, ARL13A, DKK2, GPSM2, CEP41, ATG4B, ADCY6, PLOD2, ARSL, SMURF2, DAB1, MYNN, MT1M, TADA3, RNASEH2B, RAB18, CSNK1D, ACAD8, CCDC71, BTN2A1, UBE2I, SLCO3A1, SIVA1, SOD2, CSNK1A1, ISCA1, RNF144A, SRP14, TRAPPC3, ZNF22, ANGEL2, ACBD7, RNF181, MXRA8, APOC1, PCM1, IGF2R, ARL9, TSPAN18, URGCP, BCAP29, EXT2, BUD23, RAP2B, FBXO9, CHMP4B, ERN1, PSMG2, DNAJC22, LARP6, NEIL2, CDC16, PTPMT1, COMMD2, CTNNA1, MAML1, SLC9A1, XKR5, MEX3B, PFKM, KIAA1958, UFM1, SEC24B, TMEM151A, ZDHHC5, MIGA1, PLXNA3, SDHAF4, CHST12, SMG9, SLC6A13, ARL13B, RBAK, SCD, AHCYL2, PTDSS1, DPYSL3, NFXL1, RBBP4, CCDC107, PXK, NFKBIE, NPAS4, ADH5, TADA2B, ZNF432, SOX12, GRK4, SLC27A4, CA7, ING3, GPR176, ZNHIT1, AGPAT1, PPFIA1, PLEKHG2, NOD1, ELP4, TNFRSF10D, IL1RAP, NFYB, TRIP6, DYNC1LI2, IRAK2, RNF224, CCDC12, LSM8, C2orf72, RTCA, FSCN1, SOX11, ZNF691, UVRAG, ZSCAN23, GDI1, FMR1, WWP1, TLCD1, CASP8, CCDC47, CDKL1, LHX4, TOX, MRPL34, TMED7, SHTN1, GBA1, RNF139, MDK, SLC6A8, EFNB3, MN1, LIG4, LAMA2, CTDSP2, NAALAD2, C14orf93, PCOLCE, CDADC1, COQ4, DNASE1L1, INTS7, RPL21, ARID5B, TSHZ1, H3-3A, SDCBP2, NAPA, KLC1, SMG7, SLFN11, DLG3, HMG20A, CDKL5, DESI1, GYS1, CTBP2, AMOTL2, SF3A2, MLLT10, PECAM1, CGGBP1, NAPRT, RGPD8, ARHGAP32, THOC6, PIM2, MIEF1, DCLRE1A, GET1, ZNF660, OGG1, MMRN2, ROR2, AMPH, DNAAF1, PLA2G15, PPWD1, TNRC6A, DAD1, TMPRSS7, EXOSC8, RMDN3, SEPTIN6, NOMO1, ACAD10, FNDC4, TMED2, MINAR1, TDRD3, TACR2, CALU, NTHL1, CASP8AP2, POGLUT1, FAM3A, FAM177A1, SLC29A1, SREK1, RNF138, POFUT2, PGAP6, KY, RAB11FIP5, PTGER2, DZIP1L, KDM8, JADE1, SLC2A8, RBM23, MTDH, ZNF239, ITGA3, CCDC62, PPP2R5E, RAB3IP, COG1, MAB21L1, GLI4, N4BP2, ADGRA2, ZNF33B, ZNF695, SFSWAP, TGOLN2, HS2ST1, PPP6R2, LBR, ADGRE5, TMEM147, ENGASE, TSEN34, ACP6, TUT4, POC5, LDB2, SHANK3, KHDC4, C18orf21, PRSS23, NIPSNAP2, MUTYH, GLB1, SPRYD3, ZNF518A, HTR2A, ACADVL, APLP1, TANGO6, RPL36A, FAM174A, PRR7, ZBED5, DNAJC6, ATG2A, HDAC7, TMEM177, DERA, CHCHD5, SKP2, STUB1, RUBCN, GALR2, SLC16A3, DNAJC5, SLC35E4, TSPAN1, ZFYVE27, TOR2A, GUCY1B1, BAHCC1, PARD6B, CCNE1, GDNF, GRTP1, CISH, EGFL7, SMG8, DHRS4L2, ENC1, MID1, ATAD2B, SLC35E1, PIK3C3, CLEC14A, CRYL1, ARL8B, PLRG1, CELF5, PSG2, EMC7, HAPSTR1, VPS53, ABHD13, VAT1L, ATP23, HADHB, SF1, NMNAT2, RDH16, TOR4A, FERMT2, CXXC1, AUP1, EMC3, DNAJC16, LEMD2, ZNF552, SCYL1, GLTP, NMI, TOMM7, EAF1, TET2, MIIP, TUSC2, SPECC1, PTBP2, RAB42, UBE2Q1, GBE1, MTFR1L, ARFGEF3, BLTP2, GRIN2A, ZBTB26, MT-ND4L, PAXIP1, TRAK2, RPL9, CYB561A3, TET1, EPHB4, MYH2, H3C8, DDA1, ACRV1, CITED4, TRO, NCBP3, ZNF184, TOR1A, DCHS2, PLD6, FAM111A, ZNF407, ATRN, PLEKHB2, AKAP10, LPAR4, ZBTB24, TAB1, RGMB, ZRANB3, RAB7A, CMAS, SIKE1, ERVMER34-1, WARS2, RNF121, SETMAR, ZNF3, UPP1, MYLK2, ATP6V1E1, AKAP5, MLLT11, NPRL2, PRAF2, ZFR, B4GALT7, ZNF512, GPR19, WBP4, PUDP, RPUSD2, PPFIBP1, BOD1, UTRN, SEC11C, SLC33A2, ISY1, IFNAR2, EPGN, SKIC2, C3orf70, LRRC61, LIX1L, POMGNT1, NGDN, ABRAXAS1, PRDM5, HMGN4, KRAS, NUDT19, COX14, HRCT1, PSG6, PPP3CC, WDR45B, SCLY, C1QL3, ZNF875, TDRKH, MRPS30, KAT7, ALKBH8, PROSER1, XIRP2, ZNF678, PLAT, BRF2, UBE2G2, MAP3K7, DGKQ, ZNF28, PCNP, RBMXL1, ANKRD28, HMSD, TTC7B, PLPP3, ZNF280D, ARHGDIG, MT-ND2, GCKR, HDDC2, FADS2, SNX18, ZYX, MED20, RER1, MAP2K6, RSBN1L, NADK, DGKA, FBXO17, PCF11, SLC25A20, ADCY3, CPM, IRF2, ZNF484, SCAF8, GLA, TOR1B, PHC1, ZNF74, HIC1, FREM3, DPCD, THG1L, ZNF428, IFT88, TAF13, FANCC, CPXM1, ST6GALNAC4, HEPHL1, RNF20, HM13, C1GALT1, SLU7, CALML6, TNRC6C, LIAS, IL12A, ADGRV1, LMLN, SMARCD1, TM9SF1, NAALADL1, PRPH2, DET1, C22orf23, SBDS, ARID2, TRDMT1, CHMP5, ALKBH6, C2CD5, PADI2, SCAMP3, PCIF1, CPD, RBFA, LPCAT2, MKS1, TIPARP, AMBRA1, DBR1, TMEM87B, C9orf78, CLCN3, TNIP1, TANGO2, SLC20A1, ZNF830, PPP1R12C, SKIDA1, ICE1, STN1, TNS2, TREM1, CIAO1, SNIP1, HOXA6, MAGI3, EPOP, FICD, AP1S1, TMCO1, ARFGAP2, ZNF423, TMCO6, SMIM26, DYNLT3, MRGPRX3, SERPINH1, RABIF, LDAH, RPN1, NNT, EFCAB5, SAMTOR, FAM133B, MCOLN1, SFXN4, CNN2, SHPRH, RUNDC1, PDE12, ARID1B, CREB3, ERO1A, PTPRO, SKP1, NOL3, ALG10, RAI14, C4orf46, BCL2L1, SACK1H, TEAD1, MED16, BNC2, FAM219A, ECM1, PEMT, NR2C2, PRDM6, EME2, LSM7, OSBPL7, KIAA1549, CPS1, PKDCC, ZNF586, SETD3, TMEM92, PABPC5, GM2A, BTBD7, TSPAN13, SSR3, ZC3H3, QRSL1, SLC2A13, SUSD6, SPCS1, CHPF2, POLRMT, SLC25A30, PLP1, SLC66A1, USP6NL, LCTL, OAZ1, CERS5, SNX30, COG4, MAP10, GOLIM4, NHSL1, STARD9, P2RX5, ZNF610, ZDHHC18, MT-CO3, ZNF329, EPC1, SELENOT, MEIS1, TGFBR3L, COX20, C5orf46, DOCK11, TMEM200B, MTMR4, COXFA4L3, ZNF587, ARHGAP35, DTNBP1, LSM6, ERBIN, POLN, UQCC2, SLC25A51, PACC1, CADPS2, ZFHX4, ERMN, FOCAD, OAZ3, ACER2, ACSM4, PRDM1, CEP72, SNRNP27, ANKRD42, MICALL2, TRIM24, TPM4, EXOC8, NCKIPSD, HSDL1, TIA1, H3C3, VSIG10, TOR1AIP2, PTN, IFNGR2, ZNF268, BCAP31, SRRM3, UIMC1, MSL2, BNIP2, POFUT1, PATZ1, B3GALT2, RASL11B, NUDT11, BTRC, CDKAL1, TCFL5, MAP3K14, JKAMP, AK1, NCF2, CGRRF1, CNTLN, HKDC1, LENG1, CAVIN3, PLOD1, ARHGAP17, ABCA13, MAN2A2, RBM15B, NPEPPS, DHX32, ATOSB, DFFB, TMEM119, GMCL1, SRSF6, STC1, TSPYL2, ATP6V0B, SMAD1, NIPA2, LAMTOR2, CNIH1, SLC22A14, CFAP298, RAB3A, PTPN1, NECAB1, BCKDHB, ZNF507, MTM1, ZDHHC21, TRAF3, CSRNP2, BICRA, CDC50A, CERS2, EYA2, USP22, SAMD8, MAMSTR, ZC2HC1A, ZNF414, NIPA1, CRACR2A, ACOT2, MT2A, TMEM65, TRAPPC6B, ZNF93, MAP1LC3B2, ATP2C1, DCLRE1C, TADA1, DNAL1, CPEB4, KLF2, LGALS9, PI16, TFAP2C, FZD8, KTN1, FIG4, CCND1, ABHD6, XIAP, SETDB1, XAB2, INTS12, FBXW11, ANAPC4, RUNDC3B, MEOX1, RFXAP, AGAP9, PLEKHA4, SNPH, LIPE, OAT, CASKIN1, PRDM12, TMEM245, FBN2, CCDC68, PCMT1, CEP162, SNX25, ZNF782, ADTRP, THAP12, EPHB6, VPS37A, PDE6D, CDC23, NUDT22, SERPINE1, MOV10, SCAMP1, TENT5B, MIA2, TBC1D24, FLNA, RABGGTA, TMEM18, APCDD1, AMN1, RAB27A, TAF1C, SH3PXD2A, SAMD10, HACE1, MEI1, MTCL1, ZBTB43, FKRP, ZNF311, LYPD6, KCNH6, CD163L1, PROSER2, ZNF501, SAXO6, TIGD2, CTSZ, ITFG2, BRAP, TNRC18, SLC10A3, SLC25A43, DGAT2, ATG9A, BPGM, TMEM179B, TNFSF15, AUTS2, IFNGR1, APBA3, MRPS14, IFT54, CLDN16, BCL10, DCTN6, SORBS3, SPG7, PRDX2, SLC25A39, KCNJ8, SRSF10, PTPN11, CDC42EP1, RORA, PSG1, ST3GAL3, SPATS2L, C8orf88, PRPF38B, EREG, CDH4, SCAF1, HNRNPDL, HELQ, MRTFB, LGALS8, SETD2, CTSS, GIPC3, NECAP1, SLC25A4, USP38, POGK, IFT52, SLC31A2, HMCN2, SPTBN2, NSUN3, TMTC4, LSMEM1, IRAK1BP1, TXNDC11, RHNO1, ANGPTL4, CFAP96, THOC1, ZNF180, SLC2A5, RAB3B, GALNT1, PARD6A, MT3, NSRP1, HIPK3, PEX19, NOMO2, F2R, BRSK1, PARN, C3, TMEM41A, IFI16, RGS12, PRIMPOL, PDLIM4, CCDC9B, COQ10B, TMEM167A, TBC1D32, STK11IP, CEP78, BEST3, C2orf66, TSPYL1, TRIM23, HAAO, EDEM3, GMDS, PPP2CB, OLAH, NTN1, NDUFA1, LTO1, FAM3C, METTL18, ASXL1, CENPC, STX16, PEX7, TMEM131, SELENOK, TFAP4, KCTD3, AKR1B1, IDH2, TNFRSF19, ARHGAP33, SMIM13, KATNAL1, FGF2, ZNF692, CLTB, DPH5, DDX19B, TMEM220, ETAA1, ZNF280B, TLL2, SH2B2, ATP13A2, MBOAT7, PTGIR, FCHSD1, NDUFA3, PDPK1, ARF5, RAB22A, PAFAH1B2, DLGAP4, MCRIP2, LRRC34, TOM1, WDR44, MT-ND5, CALY, ZNF791, XIRP1, ABCF3, TM9SF2, CD177, ADIPOR1, IREB2, APLP2, MFN2, ZNF618, SRSF5, FARS2, ZNF816, ZNF597, IKBKG, ANXA2R, TRPC3, CCDC91, INPP1, RANBP3, MOSPD2, RHBDF2, GTF2H2, NME6, NOX5, SRR, ZC3H4, SFXN2, CHM, DZIP3, MRPL41, RNF19B, ARHGAP42, BCL2L2-PABPN1, ZNF140, GFER, KIF1C, ZNF551, ANKRD50, RAB11A, SPTLC3, SETD1B, FHL3, NFIA, RPS12, SNRNP70, ZNF726, AMPD3, MED13L, ZNF619, MAT2B, TGFB1I1, HAGHL, ALAS1, LRP12, XYLT2, NPLOC4, FUZ, WDR82, IBA57
Column: 43587_2025_886_MOESM3_ESM.xlsx-Table_6_Gene_sets-SigRS

Genes (12): MACROH2A2, HMGA2, HMGA1, MKI67, PML, TP53BP1, MACROH2A1, HIRA, ASF1A, MMP3, CDKN1A, CDKN2A
Column: 43587_2025_886_MOESM3_ESM.xlsx-Table_7_DAS_mSS-DAS

Genes (16): TGFB1, CAMP, CXCR2, STMN1, WNT2, IL6, IGFBP5, IGF1, IGF2, IGFBP3, SERPINE1, IL1A, EEF1A1, IGF2R, IGFBP7, CXCL8
Column: 43587_2025_886_MOESM3_ESM.xlsx-Table_7_DAS_mSS-mSS

Genes (1056): EXOSC10, DNAJC17, NMD3, RPL23, CCT2, CPSF1, RPL39, PMPCA, RBM39, HSPE1, RPL37, ZNHIT1, BUD31, IMP3, FTSJ3, CPSF6, RPL14, ANKRD17, SNAPC1, TAF2, STT3B, GTF2H1, GINS3, POP1, VCP, GPS1, DDX20, TCP1, SNRNP25, XAB2, C1QBP, HSPA5, USP36, GPN3, EIF3D, POLR1D, VARS1, DNAAF10, RPLP0, NCAPG, CSTF1, UTP6, DMAP1, NOP9, DGCR8, GTF2E2, HAUS1, LSM2, POLR2A, KANSL3, ABT1, MED1, RBM8A, MED11, LAS1L, ROMO1, NUBP1, SPC25, RPS27A, RPL18A, UTP15, RPS10-NUDT3, CTCF, TUBGCP5, SEC61G, DDX6, COPS3, RPS29, HMX3, THAP1, HAUS6, KIAA0586, EXOSC5, KIF18B, CCT7, URI1, RINT1, MED14, GNL3L, THUMPD1, SNRPD1, RPL11, EMG1, RPS28, NUP153, DDX56, RNPC3, SNAPC5, SNAPC3, MTREX, NUDC, RAD21, GGPS1, SUGP1, TAF1D, CDC27, CUL7, CIAPIN1, SF3B2, SLC39A7, PSMD3, PSMB3, RANBP2, AATF, NBAS, RPL13A, ABCE1, MAK16, EXOC7, SNAPC2, RBX1, RPL24, OSTC, RRP7A, RPLP1, PHB1, WDHD1, SNRPD2, THOC1, TTF2, EXOC4, RFC4, DDX55, ANAPC10, KIF23, CCDC174, EMC1, DLD, SSU72, RPS5, ILF2, MED8, CHMP3, INTS5, RRS1, ANAPC5, MRTO4, MCM4, HIPK1, COG8, NOC4L, LUC7L3, RBM14-RBM4, NUP107, RPL26, SDAD1, PRIM1, PRPF4, COPE, CWC25, RPS24, ZNF236, RABGGTB, RFC5, ACTR10, ATP11B, NKAP, CCND1, RPA1, TTK, SF3B4, TXNL4A, DDX18, RPL37A, DCTN4, THOC5, CPEB1, NUP85, BYSL, SEC62, PSMC2, NUF2, FARSA, RNGTT, TAF1C, RPF2, RPS14, RPLP2, COG3, FAU, MPHOSPH10, COPS5, CNOT9, SF3B5, RPL17, SNRPC, POLR3F, ALG11, CDCA5, MAP2K7, EIF5A, SNRNP35, COG1, DNM2, PIP4K2C, CPSF4, CNOT3, INTS8, KIF20A, KRR1, PSMD1, CENPE, INTS9, NOL9, RBM28, PSMG1, HUWE1, ZNF830, BUB1B, PPIE, PSMB2, EIF2B2, CWC15, PRIM2, COPS8, RPL34, YTHDC1, RPL23A, NOB1, BNIP1, KANSL2, RPS11, RRN3, RPP38, MED7, ATF5, ZNF143, PSMG2, GTPBP4, EXOSC3, SPCS2, PDCD11, EBNA1BP2, EIF3G, CDC42, MOB4, SCAF1, SART3, RBBP6, ZNF335, MRPL34, SLC16A5, CLSPN, TRAPPC3, PRPF19, DHX37, WDR24, RPS13, PRPF40A, GOSR2, WDR55, CDC45, SRFBP1, TPX2, SH3KBP1, POLR3D, EIF3I, PRPF38A, NVL, NUP88, SCFD1, HSCB, SYMPK, SEC61B, PSMD8, UTP18, EIF2B3, COPS6, THOC7, ELL, TIMELESS, OGFOD1, PGPEP1, EXOSC2, UBE2I, EIF2B1, SNRPD3, PRP4K, UTP23, CASP8AP2, NAA15, FARS2, TFIP11, GABPB1, PSMD11, SNRNP48, YKT6, ZNHIT3, MIS12, IPO13, CPSF3, PPAN, ABCB7, DDX21, TIMM10, RSL1D1, RPS9, POLR1G, ECD, UTP20, SMU1, SASS6, PSMC3, GLE1, RTF1, PTPN23, HYPK, WDR75, RABGGTA, CSE1L, DAD1, POLR2F, EXOSC1, CENPK, CHERP, SON, NUFIP1, GRWD1, CEBPZ, KIF18A, MFAP1, SEM1, MCRS1, NEDD8, SPAG7, POLD3, POLD2, EIF4A3, SNRNP200, UTP25, DHX16, ANAPC11, CDC16, KIN, MIS18BP1, RRP12, DR1, PDCD7, PSMC5, TADA3, PAK1IP1, ACTL6A, ANKLE2, CHMP6, NUP214, MMS22L, EIF2S1, MBNL1, NELFE, PSMD12, DHX33, SRSF3, RPP30, ICE1, TERF2, SF3A3, IGBP1, LAMB1, RRP15, DDX49, NOP10, PMF1, TMX2, XPO1, CDK7, POLA2, RPS12, UBE2D3, ZMAT2, ARPC4, MPHOSPH6, IMP4, HNRNPM, SPDL1, CENPH, THOC2, NUDT21, ITGB1BP1, RPL5, AQR, NOM1, TUBGCP4, ARRB2, NDUFAB1, U2SURP, DUT, TWSG1, HNRNPC, TRAPPC1, SMC1A, RPF1, ACD, RPS15A, YEATS2, RAN, PSMB6, BGLAP, ORC6, NDC80, RRM1, PRPF31, CLP1, HAUS8, RPL28, TUBGCP2, GTF2H2C, SRP54, AFG2A, GBF1, CCT4, RBM42, EIF3CL, CEP192, CCT5, SNRPB, NOC2L, PCM1, CCT6A, SMC2, SHQ1, SNIP1, MASTL, ATR, SSRP1, GINS4, RPS3, PIAS4, DDX52, POLR1F, MCM7, GINS2, VMA22, LSM4, RIOK2, MED27, TMEM161B, ARF4, CTPS1, SUGT1, PAFAH1B1, INO80, RPS17, MCEE, RPAIN, BORA, SMC6, ERCC3, LRR1, DDX27, SLBP, NDUFA2, LARS1, EIF1AX, NPM1, POLR2I, RPS21, SPC24, RPL29, TBL3, EIF2S3, TRRAP, GTF2E1, SNRPF, DKC1, MED22, NEDD8-MDP1, INTS11, PDHA1, TREX2, ZNHIT6, NSMCE2, MED19, PSMD2, PWP1, DERL2, NOP58, TOP1, NUBP2, PRPF3, KAT8, RPL15, TANGO6, ANAPC1, CHMP2A, PSMG4, PDCD2, GNL2, PSMD13, PTBP1, AARS1, RPAP1, RPL30, EIF2B4, HINFP, TRIAP1, POLR2E, CTDP1, RPS26, ARCN1, TAF5, STX18, BRCA1, DIS3, RPP40, SUPT5H, NOL10, MCM6, BARD1, RNF113A, LPIN1, RPS19, RPS3A, FBXL14, PPIL2, DDX47, SNRNP27, CHTF8, PPP2CA, POT1, RAE1, MED18, RACK1, STIL, RBM22, UPF1, EPRS1, RRP1, WDR18, MED21, DHX15, MRM1, CHMP4B, POLR1B, TCOF1, RPP14, CUL2, RPS6, MED12, DSN1, RPS4X, AGBL5, HSPD1, IARS1, ISG20L2, COPS2, CWF19L2, PUF60, NAA38, BMP2K, RPL36A, BRCA2, TBC1D1, PPP1R11, TMSB10, PSMD7, CDC23, HMGB1, POLR1H, GTF2B, MRGBP, TUBG1, CARF, SURF6, DDX24, CCNA2, USP37, NOL8, ACTR2, NUP205, PHAX, POLR2H, RBM19, PES1, NOL6, HCFC1, TFAP4, CNOT1, CDC5L, LSM7, DDX10, NFYC, RMP64, CCNH, PRC1, RFC1, NCAPG2, MAU2, RPL13, DTL, CEBPG, URB1, RPS8, DCUN1D5, POLR2C, CXXC1, POLA1, CINP, NOC3L, ARMC7, PSMB5, PSMA2, NIFK, SERF2, EIF3A, ISCU, SLU7, RPA3, IPO7, SAP18, CMTR2, DIMT1, NCAPH2, CLNS1A, MLLT6, CDC7, PABPN1, RNPS1, POLD1, ILF3, ATP5MK, FSAF1, POP7, CACTIN, U2AF2, PSMA4, CENPN, RPL10A, SRSF1, NOL12, RSL24D1, AURKA, ARHGAP6, NSA2, UQCC2, HOXA3, CENPP, NCAPH, ESPL1, SEC13, MCM3, PSMC1, TSG101, RBM10, RPL36, U2AF1, NAA10, ARL6IP6, RCL1, NKX6-1, RAD51C, DCLRE1B, PDRG1, POLR2G, MED6, RBBP8, CPAP, EIF1AD, RUVBL1, TIPIN, NIP7, MAD2L1, SRSF2, SFPQ, COPS4, RAC3, TOPBP1, EIF6, PEX1, AURKB, RPL7L1, SOD1, RRP9, GTF2H2, PRPF18, HMBOX1, POLR3B, DNAJC9, UBAP1, HSF1, TEX10, PSMA6, POP5, PNO1, TRAPPC8, TLN1, RPL10, ZMAT5, METAP2, ANAPC2, ZNF84, CENATAC, NLE1, BUD13, RPS10, HEATR1, GPN2, MCM3AP, GNL3, CENPI, MTBP, TBCB, DYNC1I2, VPS28, XRN2, CDK1, GPN1, NR2C2AP, TFPT, ANAPC4, NRDE2, ZCCHC9, SKA1, PFDN2, RPS18, NUTF2, MCM10, NUP160, PLK4, LSG1, MBIP, RBMX, PSMA1, EIF2B5, HAUS3, AKIRIN2, PELP1, POLE2, NSF, WDR3, SNRPE, GTF3A, DONSON, SUPT16H, GFOD2, SPOUT1, SENP6, INTS7, HNRNPL, ZNF787, EXOSC4, SLC7A6OS, ZNHIT2, TIMM9, BUB3, NACA, PTCD3, HGS, LSM3, CHAF1A, HNRNPDL, UTP11, PALB2, TIMM22, DESI1, RPL38, NOL11, COPB2, MNAT1, DCTN3, MED29, CNOT2, TAF12, NUP62, LYRM4, RAC1, WDR33, SDR39U1, PIGH, PSMC6, CCDC59, RAD51, VPS35, RPL32, MED4, SNRNP70, MMP17, PPWD1, MRPS14, ECT2, NOLC1, SRSF7, RPL6, COPB1, EFTUD2, FXN, C19orf53, GTF2H3, NUCLEOLIN, RPL19, SNRPG, ORC1, CCT3, CHMP1A, TSR2, GEMIN5, ACTR3, GINS1, CHEK1, PWP2, RRM2, ERCC2, SRP68, FNBP4, INTS4, BRD8, WDR43, POLR2B, HAUS5, MYBBP1A, DARS1, ZNF207, RPS20, GABPA, PSMB7, CDCA8, NOP14, MCM2, ATRIP, TAF10, CDC6, NOPCHAP1, EIF5, EIF3E, ZBTB35, BTF3, SLC35A4, NOL7, POLE, PLK1, SMN2, MEX3A, E4F1, RPS2, TRAPPC11, POLR3A, PSMD4, MED17, MEF2A, NUDCD3, DDX59, RPA2, ZC3H8, NUP155, BMS1, PSMA3, TRAPPC5, SFSWAP, C1D, MCM5, TONSL, WDR26, POLR2K, HDAC7, PSMB4, SETD1A, URB2, SRBD1, TRAPPC4, BIRC5, CCDC137, NAPA, WDR36, GNPAT, RUVBL2, UBL5, PSMD6, NDUFAF7, RPL27, SKA3, TICRR, PLRG1, IPO11, PSMA7, CCDC86, RPL7, RPS7, WDR12, NFYB, AP2A1, WEE1, PRMT1, ABCB10, KIF11, RANGAP1, PRELID1, SF3B1, EXOSC6, EIF3F, TRAIP, NAF1, HSPH1, AAR2, HERC1, RFC2, LSM5, RPL31, WDR1, MED31, NOP2, TRMT112, DCTN6, NDUFAF5, LSM11, RBBP5, TOP2A, GTF2H4, BUD23, EEF2, FARSB, KPNB1, RPL35, TUBGCP3, BDP1, TINF2, TMA16, YBX1, FCF1, TIMM23B, AAMP, COX11, PSMD14, SF3B3, MED28, MED20, SUPT6H, NUP133, SACM1L, PRPF8, FAM32A, NOP16, DDX54, DCTN5, CDC73, FBL, NSL1, SNRPA1, STX5, OSBP, RBM48, KRI1, RPL18, RPSA, INCENP, CRNKL1, SMC4, PSMB1, RPS25, RPS16, PNN, MYCBP, LIN52, SMC5, MCMBP, RPAP2, TAF1A, BET1, CDT1, SRP19, FASTKD4, LAMTOR2, HAUS4, MED10, PPP2R1A, CCT8, POLR1A, SUPT4H1, ANLN, NHP2, NUP98, SYNGR3, FNTA, MRPL13, PYURF, INTS3, UBC, EIF3B, DDX46, WDR5, TIMM44, TTC27, RPL4, HSPA9, TNPO3, AFG2B, EXOSC7, CHAF1B, RFC3, RPL3, SDC1, DNTTIP2, ERH, EIF4A1, WDR46, LSM6, RPL35A, NCAPD3, IMPA2, INTS2, RPL21, UBA52, MED9, DCTN2, HNRNPK, GAR1, RPS15, DHDDS, PCNA, RPL12, RPL27A, POLR1E, RBM17, ALDOA, PSMC4, RPL8, USP8, CDC40, MDN1, CDC26, CENPC, PREB, RBM25, GUCD1, RNF31, C18orf21, RPS23, EIF2S2, RPS19BP1, POP4, NARS1, RCC1, EXOSC9, NUP54, EXOSC8, PAF1, KPNA6, BANP, NAA50, PHF5A, NELFA, BRIX1, LTV1, AURKAIP1, NUMA1, GTF2F2, MED30, CDAN1, SYS1, PRPF6, RPL9, RBMX2, DDX23, MRPL49, NPLOC4, DDX51, TAF1B, NFS1
Column: 43587_2025_886_MOESM3_ESM.xlsx-Table_9_Perturbation_list-Perturbation

Genes (10): PSMA7, ECT2, PSMD13, NACA, DDX49, PWP2, PSMD2, PRIM1, PDCD11, INCENP
Column: 43587_2025_886_MOESM6_ESM.xlsx-Fig3c-perturbation; 43587_2025_886_MOESM6_ESM.xlsx-Fig3c-Top10_genes_ranked_by_deltaMean_of_hUSI

Genes (18): RPS6KA2, THBS1, LMNB1, MKI67, RPS27A, STAT3, IL6, TIMP1, JUN, SERPINE1, CCL2, RPS6KA3, UBE2E1, DHFR, UBB, CXCL10, CDKN1A, UBC
Column: 43587_2025_886_MOESM10_ESM.xlsx-Fig4e-id

Paper: PMC12176644 (part 2 of 2)
